Paper: PMC8262777
Gene lists read by software from the paper's tables and supplementary files (Rummagene). Names were converted to human gene symbols, whatever the organism studied; row order is not kept.

Column: v1.xml-TABLE_1-Target
Genes (17): ACO2 ACSL1 IDH1 TPT1 CCN2 ACSL5 DLST ROS1 ACAT1 ECHS1 FOXO1 ME1 PDHB ACLY PDHA1 TP53 STIP1
